Paper: PMC12741138
Source: Rummagene, which extracts columns of genes from supplementary tables. Genes are given as human symbols even where the study used another organism, and not in the table's order.

Column: Table1.xls-Sheet1-KEGG_and_GO_analysis_genes
Genes (994): DUSP10, KCNMB1, VAC14, LMCD1, PARP15, SEPTIN6, HMOX1, IL13RA2, FHL5, GSAP, EDIL3, COLEC12, PFKM, GADD45A, OMD, CALCOCO1, TMEM37, SCARA3, MTX3, HTRA4, NLN, FKBP7, HSPB7, PDE7A, KLF12, DLG3, NT5DC1, RAB42, MTARC2, TFCP2L1, PLAU, SP140, SELENBP1, EFHD2, IL10RB, PDE5A, PGD, MPDU1, ANXA3, TCEAL1, ZNF267, HABP4, INPP5D, ID3, NAP1L3, LAPTM5, METTL24, SKA2, MYOZ2, RAD51AP1, HEY2, ZBTB20, MMP9, DSC2, ARHGEF28, SCRG1, CAPG, MAGED2, PREPL, TNFSF8, PLA2G7, ADH1A, ZNF483, THEMIS2, MELK, C5AR1, EIF5A2, HCLS1, CDKL5, CNIH3, FKBP15, AMPD3, PKD2, SGCE, CLN6, SPN, C8orf34, LRRC8D, MIB1, EMP2, PCSK6, EMILIN2, MANSC1, PCDHB10, CFL2, CYP27A1, KLHL27, AP1B1, IL10RA, TRERF1, PPP1CB, PCDHB9, EXT1, FGF1, PLAUR, ANPEP, WDFY4, TRPC1, ACP2, TXK, RNASET2, PDZRN4, CARMIL1, PLXND1, ATP6V1A, CASQ2, LRIG3, ATRNL1, ANKRD6, CRIP2, CCRL2, NPNT, TASL, CRYBG1, NPR1, SLC4A8, ITGB1BP2, MAP7D3, BHLHE40, CCN3, MERTK, LGALS9, FUCA1, TMEM86A, SEL1L3, RAB9B, LRRC25, PLEK, CTSB, FGF2, PYCARD, DNAJC18, CLU, CD84, S100A9, BTK, HOXA2, LSP1, MAF, LRRC1, GLUL, SLC37A3, FANCD2, PKIG, PRKD1, APBB2, TYROBP, GPRIN3, RANBP3L, LRRC8B, KLHL42, SLC7A8, SVIP, LGALSL, CAV2, MYL9, TMOD1, MCTP1, GATM, CTDSPL, H3C11, PARP12, VIPR2, KBTBD8, SLC31A2, RASSF2, MARCKS, ELF4, NAGA, GAS7, SGK1, NUSAP1, ABCC3, CSRP1, PLCB4, SNCAIP, KCNAB2, IGF2R, CDO1, CD300A, GAB1, PAK3, CXCL16, GJA1, PRTFDC1, PRKCD, SDS, CDC14B, SMOC2, NEU1, TTLL7, AFAP1L1, GALNT12, ARAP1, BAMBI, TSPAN2, PPARG, SYNC, ROR1, VAV1, SETMAR, SLC28A3, MBOAT2, BMP2K, MAOA, ZNF385A, CD83, HAVCR2, HEMK2, FCMR, RAVER2, PTPRE, RIPK3, ADCY3, C2, NCF4, HSPA2, MYH10, C1QC, IPMK, MAB21L2, EBF1, NRK, IVNS1ABP, CPE, JARID2, LGR4, SLC29A3, PTK2B, APMAP, SELPLG, FABP4, ADAM8, AKTIP, FYB1, TNFRSF11A, APOOL, CALD1, TGFBI, NEXN, MRAP2, JAM3, LBH, DCUN1D4, ADAM12, CAP2, NLRC4, RNF213, OGN, NLRP3, LGALS3, FLVCR2, IGSF21, CALHM5, ZNHIT6, STXBP2, SLC36A1, RASSF4, PGR, ANKS1B, OSBPL3, UCP2, CEP85, COL21A1, PCDHB15, ATOH8, NABP1, LILRB2, HAND2, SLAMF8, GPD1L, TNFAIP2, SLC9A7, CTSA, BARD1, BTC, DOCK4, ATP11A, PDLIM3, SLC2A12, PABPC5, PLPP1, MPDZ, SH2B3, FILIP1L, PCDHB14, RCAN3, LYN, PDGFD, ALOX5, PRICKLE2, TMEM106A, MTMR11, PLEKHO2, SLC15A3, PM20D2, PAQR5, MTUS2, SLC38A7, CTSZ, ADAP2, RAPGEF1, SLC6A6, GLMP, CAB39L, MKNK1, ADGRA3, PSD4, HSPA4L, TTC33, MKX, SLAMF6, NUF2, LDAF1, PTPRJ, MFSD2A, DRAM1, ADGRE2, RAB39A, PRKCB, ZDHHC15, APBB1IP, MPP7, CMTM7, CD300LB, CLMN, ZFYVE9, ICA1, CCDC190, TACC3, KANK1, SMAP2, PTAFR, PTK2, FLI1, TBC1D2, TPH1, MMD, CRABP2, TMEM47, C1QA, CR1, RBM47, NLGN1, TNFRSF10A, TMEM237, BLNK, UNC13C, CTSS, DMD, PSAP, FGR, ATP1A2, NFYB, CD4, C1QB, LRRC49, GRIA1, MYOZ1, PXDC1, EPHB2, CLN8, SIGLEC1, LCP1, AP1G2, UBASH3B, MYLK, PLPP4, PARD3, DUSP19, BCAT1, ITGB2, NPR3, CHKA, CSK, TRIM14, GRAMD4, IL6R, INPP5A, CD86, DNAJC5B, NUP210, KCNS3, HLF, SCUBE3, CNN1, PYGL, LILRB4, CENPF, SH3BP2, ACP5, GALNT6, NET1, HPSE2, BRMS1L, BCKDHB, TC2N, HSPA6, MYLIP, LCP2, CALML4, CTSL, ATG7, IL17RA, RDH10, ERG, PLN, MMP19, GNPTAB, RBFOX2, C1QTNF7, NEO1, LRRN1, HEXA, ACADVL, COTL1, CNTN4, FCGRT, TJP1, CMIP, FMOD, CYRIA, IRF1, TNFSF15, SLAIN1, TMEM35A, ARHGAP30, RNF152, LRP6, DOK2, CSF3R, HS3ST2, LGI1, NEXMIF, CD151, BLM, CD300LF, KCNJ5, PLSCR4, NEK6, HPGD, AQP1, PDXK, THRB, TAF9B, SYNPO2, ASRGL1, LONRF2, ACSL5, SGCB, C5AR2, SASH3, CD52, LILRB1, ABCB5, FAM20A, HK3, SLC16A4, MITF, PDE1A, TRPV2, FGL2, LCA5, ADGRL2, SLC39A8, METAP1, TET3, VSTM4, NPY5R, DOCK8, MEIS2, SAT1, DOCK2, PLS3, NRIP3, NAP1L2, HCK, TCN2, GNA15, CAV1, MICU3, SBSPON, PRKCH, SMARCA1, MAP3K20, GRK5, GPR137B, CEP126, DPP4, MTURN, MKI67, KEL, SLC43A2, DAPK1, PIK3R5, ATL1, PIK3AP1, HEXIM1, MTMR14, PCDHB12, MGLL, PRR5L, FAM13C, RASGRP3, IRF8, PCDH20, ASAP1, ZNF385D, PRSS35, ITGAX, OCA2, MPEG1, LGR6, STK32A, ATP6V0C, HYCC1, GRK3, DMXL2, TES, TBXAS1, PTPN7, SH3D19, NRROS, ATP6V0D1, ANKRD46, CNTN1, CHMP4C, SEMA4A, ABHD6, ARHGAP9, CD53, FXYD1, MPP1, CA5B, LIMK1, MAPK13, ZEB1, CCR1, ERO1A, PPP1R3C, NCALD, TNFRSF14, NIBAN1, TPX2, NEGR1, DDR2, GNAI1, FXYD5, PLK2, CD33, BAZ1A, ADH5, SNX24, ICAM1, NXPH3, GRN, CD37, CD163, NECTIN3, DOP1B, BIN2, MAPKAPK3, FIBIN, CCDC170, ATP2B1, LGMN, TAGLN, KCNN4, IKZF1, TBC1D30, PRUNE2, VNN1, CASP12, NFIA, CTSD, ABHD12, DENND2C, TSPAN12, LURAP1L, FZD4, FAM133A, FMNL1, REP15, XG, CC2D2A, ADPGK, GRIA3, SHROOM3, PLA2G15, PGM5, PCDHB16, H1-5, HSPB8, HHEX, SLC7A7, SSPN, DCSTAMP, KIAA0930, LRCH2, PLK1, VCL, SLC8B1, TRIM2, BLTP3A, CYP4X1, DAPP1, SIGLEC9, ITGB7, DSEL, DAB2, KANSL1L, SLC25A19, ACSL1, HEXB, ACSS3, ALDH1B1, STAB1, SUSD1, ZDBF2, FRK, MAN2B1, RGCC, ZFYVE26, LTBP1, FILIP1, TMEM26, DPEP2, TCIRG1, RASSF9, TLR6, PAM, NOX4, UST, TWSG1, ARRDC4, PRDM6, SLC20A1, FHL1, WEE1, RAC2, SLC37A2, PLD3, CNDP2, ASPN, HLA-F, DENND2D, SCARB1, DTL, CNTN3, PAG1, ZNF711, CLCN7, RGS5, TDO2, CELSR1, SLC7A5, SLC25A12, PLCE1, CCDC3, MBOAT1, LMOD1, ITGAM, SMAD9, LILRB5, MFSD12, GHR, CRYAB, TNFRSF9, PCDHB4, ARHGAP25, KCTD10, WWTR1, SIGLEC7, CD163L1, PLIN2, EOGT, FAM78A, PLCG2, IDH1, EPHA4, TOM1L1, APOBR, TNFRSF21, NPY1R, RGL1, MME, PLD5, ADA2, EPB41L3, H1-1, IFI30, TMEM106C, RASGEF1B, GPR132, FGD6, TFEC, EPB41L5, SLCO2B1, FRMD6, COLGALT1, MAP3K1, PTPN6, SPRING1, GLB1L, SLA, IL31RA, SYK, SLC2A5, MID2, CD28, BEND5, CTNNAL1, NFKBIE, DHRS9, CHD7, CCNB1IP1, PGBD5, NCKAP1L, RASSF5, CTPS1, PIK3CG, NAALADL2, MADD, CTSH, LAYN, ARRB2, C12orf57, ZNF594, RPS6KA6, RHBDF2, ID4, PRR11, PRDM5, CYTH4, PLBD1, NPC1, OPN3, GGA2, ARHGAP26, FOLR2, SIPA1L2, NR1H3, LDOC1, PCDHB5, SLC16A6, YAP1, PIK3R6, GLRB, PYGM, RASL11B, BCAP31, PLXNC1, FMN1, KBTBD3, ACADL, GPRASP1, CD68, PARVG, NALCN, BMPR1A, HORMAD1, LIMCH1, CKMT2, OTUD7B, PLTP, SIRPA, TTYH3, BID, CDH23, FBLN5, SLC16A7, GASK1B, ACER3, MTSS1, CSTB, IRF5, SCIMP, PAWR, ADAMTS1, HK2, KLHL13, MFNG, CSF1R, FTL, HEPH, OXCT1, SLC22A3, STK10, ZMIZ1, NEDD4, GRB2, PLCL1, NCEH1, RUBCNL, NOD2, REEP1, RBMS3, GRINA, PATJ, PPP1R14A, TMEM51, GNG12, SHCBP1, SUSD5, MGAT1, SPARCL1, PAPSS2, LHFPL2, CHST15, ZNF507, RAB23, CD80, RENBP, ARMH4, PACC1, ZNF804A, WAS, SGCD, GLT8D2, PFN2, ITGAL, NPL, SSBP2, LACTB, LAIR1, ATP6V0D2, ATP6AP1, REL, SULT1C2, CDH13, TSPAN6, MYO1F, RAB20, FGD2, RNF180, SESTD1, BCL2A1, FBXO32, GNS, GAA, PI4K2A, HACD1, ARPC1B, DDX60L, RRAGD, PCDHB6, NCF2, KLHL6, SDC3, PPP1CA, DZIP1, GEM, SLC24A3, CD300C, TWF2, AEBP2, TIAM1, PPP2R2B, MAP1B, ARRB1, MYO5A, FREM1, PTGER3, TRIB1, UNC93B1, ZFAND1, PLCB2, SHTN1, TKT, PILRA, TEC, RAP2B, ABCA1, CA2, IL1RN, MEIS1, ZNF415, LANCL1, SFMBT2, SHC4, PARM1, IRAG2, KMO, ADRA1B, GPAT3, SGPL1, CREG1, PTGS1, MYO1G, MSRB3, MFAP4, ACTN4, BMF, CORO1A, GAB3, ITPR3, PDZRN3, GULP1, PALS2, MCOLN1, APOE, ZNF710, LPL, TSPAN14, TRPM2, PPIF, SH3BGR, ABHD3, CDC37L1, PRKG1, CSF1, VAV3, HCST, CYTH1, NEDD4L, TRAF3, ME2, SLC39A11, ST6GALNAC2, RERG, ROCK2, BUB1, ST3GAL5, FZD6, RPS6KA1, CYRIB, RFTN2, DUSP26, FERMT3, SLC25A4, MAOB, IQGAP2, LFNG, MBNL3, SLC2A9, GREM1, AKR1C1, AKAP6, DSTN, ARHGEF26, GPLD1, TNFRSF1B, ARHGAP4, LILRA6, PTPN22, NRP1, FBXL2, FERMT2, CD22, ADCY7, AOC3, P2RX7, GUSB, SECTM1, TPP1, IL2RG, CDCP1, TRPV4, ESD, ANGPT1, MECOM, P2RX4, CYBA, CD180, ECM2, ARHGAP45, MACROH2A1, CPED1, SEMA6D, CSF2RB, EZH2, FAM149A, SPI1, SLMAP, GM2A, HDX, MAFB, NCKAP1, CADM1, CATSPERB, ANGPTL1, ST14, ABCC5, GALNT17, GLA, STX11, ASB2, REEP4, C8orf48, SYDE2, NRP2, GMIP, RALA, CYB5R4

Column: Table1.xls-Sheet1-Unnamed_1
Genes (918): PHYHIP, COLGALT1, GPR132, NCOA4, IL21R, SMARCA1, GPR34, SORBS1, MYO7A, RB1, BLNK, CD37, TMEM9B, YAP1, TMEM86A, ASIC4, SBSPON, GAB3, ARID3A, B3GALNT2, OGFRL1, ARRB2, BAX, LILRA2, CYP27A1, TTLL7, RNPEP, LMNTD2, STBD1, DLEC1, RASL10A, CD40LG, GAREM1, TLR1, CCDC154, TEAD3, BID, GGA1, RENBP, SMAD9, SAP25, TLR5, MYBPC3, TMEM266, TIAM1, FYB1, SLC25A19, PRKAA2, SLC49A4, TC2N, IRAG2, RCBTB2, LRRC8D, CD68, RCAN3, MNDA, PLXND1, IGF2BP3, PDS5B, TSPAN33, GRB2, APOBEC3C, VAV3, ADGRE2, ASCL2, LPAR6, DRAM2, HCLS1, LST1, SLC2A9, CAPG, RTP4, NUP210, TMC8, MRC1, SRMS, KCNQ1, LILRB3, ACADL, CLN6, CXCR3, DNAJB5, TRAF3IP3, TCN2, TNNI2, MYOCD, HLA-DRA, MIPOL1, PACC1, RAB23, HFE, CCL3, IFI30, DOCK2, IL17B, IL10RB, BMP2K, MXRA7, FERMT3, SASH3, EGFR, CMTM3, TNFSF13, RHOB, NAGPA, NLRC3, PPARGC1B, SRPK3, CSF1R, FUCA1, MAP3K14, PREX1, AIM2, ZNF646, ARL11, HPCAL1, CCR1, PAWR, C16orf54, MAP3K20, PLXNC1, SIGLEC7, SMAP2, JPH2, ANXA2, HSPA12A, HLA-G, SLC8B1, KIAA0930, RASAL3, ATP6V1B2, PIK3AP1, C3orf70, SGK3, CPVL, ARHGAP4, PTPRJ, CEBPE, FMNL1, GEMIN7, NAGA, TYROBP, TMEM106A, TRPM2, DAB2, GIMAP2, CD4, DAPP1, SIGLEC9, NECAP2, HEXB, CARD6, RBMS3, FLNC, DTX3L, LHFPL2, CYBB, SLC7A7, VAV1, PSMB10, SLC16A5, NPC2, ARPC3, ITGAL, PLTP, C2CD2L, FGR, HOMER3, TREML1, LGALS9C, FLVCR2, CCL3L3, NME8, FCGR2A, PLCG2, SNX20, MS4A6A, VSIG4, ABCC5, LCK, SOWAHD, GSAP, BORA, PARP12, PPP2R2B, PAQR4, CASP1, BAG2, SH3KBP1, RCC2, ASAH1, MTURN, TBC1D2, ATP6V0B, SLC18B1, VMO1, GRAMD4, ANGEL1, LYN, CD53, ID2, ADA2, IQCJ-SCHIP1, RINL, TLR7, RASSF8, TRPV2, GNAZ, MREG, HCST, OSCAR, NLRP12, ABRACL, PTPRE, OSTF1, GBA1, PIK3R6, MAP4K1, EDEM2, MAF, MGME1, TALDO1, LDB3, CFL2, RIMBP3, ZDHHC12, EPHX3, KCNE3, DENND2D, VASN, LACTB, GALC, CLEC4A, CTSZ, RUNX3, LGMN, ABHD15, OXCT1, MAPK13, PIK3CG, HLA-E, SLC38A7, CREG1, ABHD3, CRHBP, HS3ST2, AKR1B1, SLMAP, DEF6, CD163, CLEC5A, DNASE1L1, IL17RA, SAPCD1, GCNT1, PTPRC, LDOC1, FASLG, SLC31A2, PFKFB4, RNASE6, RNF135, SLC68A1, LILRB2, MCOLN1, DOP1B, TOR2A, FOLR2, CEBPA, ARHGAP45, NFKBIE, DENND4B, GMIP, CALHM6, MFNG, TMEM268, CNTN4, FLI1, OPLAH, ACRBP, NUP62, PRKX, C11orf96, LILRB1, LTB, ATP6V1A, RNF44, PIK3CD, LAPTM5, INPP5D, PCYOX1L, LPAR5, RELL2, MS4A4A, CCL5, LRRC1, CYB561D2, APBB2, SIGLEC1, CD74, PACSIN3, MED18, MSRB3, SLC29A3, GMFG, RNF149, NFIA, STRA6, EMILIN2, PPARG, PSD3, FILIP1, P2RX4, APOE, SNX10, SBDS, ENAH, CCRL2, SHROOM3, BTC, OAS3, TTC32, MAPKAPK3, TLR2, TNS1, HACD1, PGD, KIF21B, GNS, PTGS1, SLC49A3, ARRDC1, RNASET2, IL4I1, HVCN1, STAC3, CLDN23, HAVCR2, YAF2, TRPV4, VLDLR, CCR5, TTYH3, CD300A, BATF, SH3BGR, FCHO1, MS4A7, LGALS3, FERMT2, PRDM5, GPSM3, CMTM7, SPN, GAPT, RASGRP4, LRRK1, CRTAM, NCS1, TTLL11, ARHGAP9, HTR7, KCNJ5, MANBA, MMP12, ADPGK, HHEX, FGD3, GLMP, TOR4A, VENTX, FAXC, KRTAP2-4, NCKAP1L, BTK, PATL2, SPART, RGS14, GRK2, REEP1, CLIC4, TNFRSF11A, RNF180, PDE6B, ST3GAL6, COMMD9, PRR11, LASP1, DRAM1, KANK1, RCSD1, FXYD5, PLEKHO2, CD80, RRAS2, GPNMB, MYOM1, SHTN1, RAI2, SLC6A12, PARD3, TRIM25, LYL1, SEZ6L2, CD33, HSPB7, NCSTN, COTL1, PLD3, C3AR1, HSPB2, RBPMS, NLN, UNC13D, CNIH3, APOBEC3G, STARD3, ROCK2, MAFB, PGBD5, S100Z, PRR5, LY86, MAN2B1, IL17D, MPP1, RNFT2, GPRIN3, CYTH4, POLD1, LRCH2, DDX28, SIT1, HLA-DPA1, CDCP1, SNAI3, ITGA4, SEL1L3, AP1B1, IGFLR1, AMPH, TST, ALDH1B1, NFAM1, TFPT, RUBCNL, CCL4, LPP, PTPN22, TMEM176B, ADORA3, AKT3, INPP5A, NAIP, FBXO41, DNAJC5, TWF2, GLB1, GBGT1, GPR65, FBXL16, KLHL6, CORO1A, SAMD9L, PERP, RIPK3, RNF130, LAP3, SLC39A11, FAM20B, DPP7, CKLF, C1orf162, HLA-DQA1, CAB39L, SLC46A1, SIRPA, SLC36A1, MGAT4A, ATP8B4, PMFBP1, IRF5, C1QC, NPL, SPRING1, FUT4, CHKA, LMOD1, ATP6AP1, IDH1, SIDT1, M6PR, LPAR1, RGS19, C1QB, CIDEB, DENND1C, CHI3L1, PPP1R3B, FCRLB, BIN2, DCANP1, RASSF7, FUCA2, ADGRA3, IGF2R, SLC4A11, MYD88, CORO7, TNNT3, ST14, TCEAL7, SCHIP1, ATP6V0D1, LPXN, CYBA, SLAMF7, APOBR, AASS, RAB42, S1PR3, CIAO2A, NT5DC3, SLC25A23, PARVG, F8A1, PPFIBP2, OTUD7B, PRAG1, TSPAN4, BRI3BP, CPT1B, PLPP4, GALNS, HEXA, GAA, FAM110A, NLRC4, SYK, MS4A14, STAT1, RAB21, MMP9, LY96, SPI1, NICOL1, RAC2, TMEM61, MARCKS, PTBP2, SMIM10, LSP1, LILRA3, DAGLB, HCK, MPEG1, AGAP3, LAT2, ADAM8, RGS10, CCR2, PRR5L, BMPR1A, ATG7, DOCK8, CTSL, CTNNAL1, PAG1, CTSC, NAGK, MYBPH, RAB7B, ME2, MATK, RASL12, PLEK2, DHRSX, SELPLG, TPST2, P2RY13, TSPAN15, REEP4, GRK3, GALNT17, MMP7, TMC6, ATM, TPP1, P2RX7, ABCC3, NAP1L5, SLAMF8, SRGAP2, CD300LF, AEBP2, TIPE2, IMPDH1, SIRPB2, CATSPER1, CIITA, ADRB2, IGFBPL1, TACC2, RASSF3, HLA-DRB4, PTPN6, ZFAND1, HENMT1, CACNA2D4, TRIM65, CARD9, ATP6V0C, RHOG, CTSS, ZNF671, C2, PPP1R12A, FRMD4B, DHRS9, RPS6KA1, SLCO2B1, ADORA2B, PDE6G, MYO1G, ZBP1, SUSD1, DPEP2, SESTD1, AKAP1, UBASH3A, MEIS2, HLA-DMA, TMEM51, ARHGAP30, ALOX5, PLBD1, HSPBAP1, GPR137B, LARGE1, NABP1, SMTN, UCP2, CHRDL1, ACP2, TLCD5, CD163L1, CNPY3, OAS1, MEI1, B2M, TFCP2L1, GINS1, RASSF2, DAPK3, PLA2G7, DBN1, CSTB, DPP4, TLCD4, CTSD, AKAP12, PRXL2B, CAMK2G, PTPN18, CHODL, NXF3, LILRA4, VNN1, IL18, PLCB4, RIMKLB, PARP15, RPGRIP1, NCEH1, JAML, CD36, OSMR, LONRF2, LMCD1, GPX1, HLA-DMB, WDR81, SH2B3, NPC1, BEND7, DLG3, MCM5, ETV5, ZGLP1, PTCRA, MYEF2, GUSB, PHAF1, DOK3, SLC16A7, DDX60L, RAB9B, RHEBL1, ASPHD1, PGM5, PLEKHB2, TSPYL2, PPP1R9A, GPR160, ANPEP, FAM20A, TRIM14, GAS2L3, C6orf62, CSK, ZEB1, ADAP1, NRROS, TM6SF1, MFSD1, AMDHD2, FBP1, PTPRO, AIF1, PILRA, PSAP, PPP1CA, RYR3, S100A10, VAMP8, RNFT1, FTH1, RBM47, ASGR1, FAM78A, LGALS9, GM2A, DOK1, UNC93B1, MAP1B, CD72, SLC15A3, SLA, CXCL16, RNASE1, SELENOM, MYL2, ADCY7, JPH4, ICOSLG, FABP5, IRF8, VOPP1, CD2, LCP2, IFNGR1, PGR, NFE2L3, CD84, SIPA1, GALNT6, PLEKHM1, TIFAB, SPAG16, KCNN4, JPT1, C1QA, CCDC142, PLB1, ACOT13, PNKD, ITGAM, CCSAP, CSDC2, FCGRT, AURKA, TNFRSF21, SMCO4, CTSA, STXBP2, ADRA2C, TNFSF15, SCAMP2, VAC14, MYOC, HS3ST1, FKBP15, MYO1F, KCNK13, CARD16, ARHGEF9, CYRIB, FTL, GAL3ST4, CTSB, MPP7, ALDH3B1, LAIR1, MTSS1, PYDC1, HLA-DPB1, HLA-DQB2, ITGAX, LARP6, TFEC, RAB3IP, PTPN7, PRKCD, RALA, PPM1B, TNF, HDAC10, RASSF4, NCF2, CD52, BLM, PI4K2A, MGAT1, RHBDF2, GNPDA1, CD180, SLC67A1, ARHGDIB, PHGDH, MMD, ADAP2, SPINT1, RAP2B, NLGN1, CDKN2A, CTSH, APH1B, WFDC3, NPR3, C12orf76, SYNM, NECTIN4, TREM2, AKR1A1, KCNIP3, ITGB7, ADAMTS1, MAP3K1, MTMR14, SLC7A8, APBB1IP, PTPRCAP, RNF115, AP1G2, IGSF6, SLC37A2, CYB561A3, IL2RG, OAS2, IL10RA, NRIP3, STAB1, FBXW4, CD14, FCER1G, LIMK1, TM4SF19, CD28, GHRL, STK10, AGPAT3, CD300C, TNFSF13B, KLHDC7B, NRP2, IL16, CAMTA1, ARHGEF18, ARHGAP25, TMEM35A, TBC1D10C, PRKG1, PYGL, CYTH1, PSD4, CLEC7A, SLC35C1, HLA-DRB1, MKNK1, PAQR5, FCGR3A, DES, KLRG1, ACAP1, PLA2G15, MILR1, FCGR2C, GLA, SIRPG, KIAA1549L, MICB, PYCARD, CYP2S1, LIPA, RIN3, NCF4, PALLD, PTK2B, PLCB2, ARHGAP24, UAP1L1, PTAFR, DDR2, CNDP2, GNG12, ITGB2, HK3, NCKAP1, LIMCH1, MS4A4E, AOAH, ABHD6, FGD2, ARRB1, IPO5, ARHGAP27, NOD2, NCF1

Column: Table1.xls-Sheet1-Unnamed_2
Genes (100): ARHGEF3, IL6, MARCKS, F13A1, ITGB2, SGK1, MXRA5, IFI27, MMRN1, MS4A4A, LPL, JCHAIN, IFI30, TIMP4, MMP12, C1QC, ADRA2A, GIMAP7, MEST, CASQ2, FABP5, CFI, CSF2RB, CCL18, HLA-DRA, SLC18B1, VAMP8, CCL2, RALA, IL1RN, CCL19, MAP3K8, TNFSF13B, LAPTM5, TMEM119, ABRACL, NID2, CCR1, RNASE6, HBEGF, EVI2B, DOCK8, C1QB, TMEM255A, CHI3L1, KPNA2, ANPEP, FCGR2B, EPB41L3, CLIC5, MMP9, CRYBG1, MRC1, PLPPR4, SPP1, ZWINT, TCIM, SEL1L3, IER3, EGFL6, CCDC102B, ACP5, ARL4A, PLD5, SOX9, PLAT, THY1, SERPINA1, HLA-DMA, ADAMDEC1, IFI44L, SOX17, OAS2, DUSP5, CD53, FCER1G, GIMAP2, PDE8B, CD36, SIGLEC1, ABCG1, PECAM1, PHLDA1, PCLAF, LAMA4, MEOX1, NPL, SELE, CCL8, TMEM106A, RGS1, FCGBP, RRM2, ZNF521, LY86, TNFAIP3, NUSAP1, CXCL14, VCAM1, MS4A7
